Paper: PMC12747005
Gene lists read by software from the paper's tables and supplementary files (Rummagene). Names were converted to human gene symbols, whatever the organism studied; row order is not kept.

Column: medi-104-e46647-s001.xlsx-Supplementary_Table_S1-ABCG1
Genes (356): CKS2, PLVAP, LEP, CLEC10A, ACADL, BIN2, CXCR4, MAFB, PCLAF, ITGB2, RGS1, SLC7A7, PIK3AP1, NPL, ALOX5AP, PLAUR, DRAM1, SAMSN1, KRT14, ITGAM, MYO1F, SMAP2, VMO1, GLUL, BEX2, HLA-DMA, SNX10, HTR2A, HLA-DPA1, OLFML2B, MRC1, TLR1, PLCXD3, TREM1, BCL2A1, TGFBI, CLEC5A, C7, CCRL2, CARTPT, C1QC, CLEC4G, IL7R, CXCL2, RAC2, HLF, CNTN1, VSIG4, HLA-DMB, GZMA, CD27, CSF3R, EPSTI1, GLA, HCLS1, CD86, PLEK, ARRB2, LYZ, CLMP, LIPA, SULF1, DPEP2, SOAT1, PARP12, DMXL2, C5AR1, ZWINT, SLC16A9, S100P, AIF1, JCHAIN, G0S2, VMP1, CAB39L, FBP1, CXCL16, SLCO2B1, PAG1, HK2, SECTM1, KCNK17, NRROS, SELL, IGFBP4, TMEM35A, ADORA3, S100A12, LHFPL2, JAML, FCGR2B, FCGR3B, SLC47A1, VNN2, RCSD1, TLR8, OPN3, GPR137B, CKB, CPVL, GIMAP8, NCKAP1L, APOE, CORO1A, CDKN3, DNER, SGK1, CD93, H2AC6, SAT1, C1QTNF2, MARCKS, CCL18, MMP9, NCF2, PTGS1, CD52, IL18RAP, SYNM, LAIR1, TNFSF13B, RALA, ACP5, KCNT2, GCA, LIPG, OSBPL3, SPP1, TPST2, CD74, CCL2, SLC31A2, C1QB, IER3, C1QA, COL6A3, TLR2, PTPN6, PLTP, MS4A6A, RNF149, GPR34, S100A8, NCF4, CTSH, CCL4, CSF1R, CEBPD, GREM1, COTL1, PLCB4, RBP4, IFI44L, NUDT19, GLRX, TNFAIP3, ECM1, PLA2G7, COXFA4L2, CTSC, ITGB3BP, FCN1, BCAT1, NPC2, NICOL1, HLA-DRA, LGALS9, MXRA5, TNFRSF1B, FCGR2A, PYCARD, ADA2, RRM2, ADAMDEC1, BAMBI, CD72, RTN1, PLBD1, NAMPT, IGSF21, ICAM3, ATP1A2, EVI2B, MMP1, SHTN1, DTX3L, TMEM176B, IL17B, LILRB2, HOGA1, SH3BGR, CTSD, CLIC4, PLD5, MRPS6, SPAG4, MMP12, CD14, TYROBP, CXCL13, GPR183, CXCR2, KRT18, CRYZ, TPSB2, PLAU, FCER1G, LAPTM5, CD163, OAS1, SLAMF8, ZNRF3, ITLN1, CAPG, HCK, PTPRC, ZNF331, CCL19, GRN, ALOX5, BMX, CD83, HCAR3, TIPE1, CSTA, CTPS1, MS4A4A, RNASE6, IL10RA, CTSB, APOC1, PLAC8, HLA-DPB1, CSF2RB, HCST, FCGBP, C1orf162, PAPSS2, P2RX7, ODC1, ISG15, GPR65, AMPD3, PIM3, TMEM51, CEMIP, OSR1, IGK, C3AR1, LCP1, HLA-DQB1, S100A9, AGTR1, CTHRC1, CPM, CFH, SLC16A10, SCD, GPNMB, VCAM1, APCDD1, FAP, H1-2, DNASE1L3, IL1R2, EDN1, RERG, NUAK1, KYNU, PLD3, LYN, SH2B3, TREM2, VEGFA, IL4I1, SLC1A3, MARCO, IL32, LSP1, POSTN, CD79A, CTSS, MFSD1, HLA-DRB4, ITGA10, SLC15A3, FPR3, VAMP8, ICAM1, RGS18, LGMN, CST7, ZBED8, MXD1, ANGPTL1, ADAP2, DDIT4, ZNF185, CD180, KLRB1, RGS2, CHI3L2, IGLL5, GPX1, MPEG1, MS4A1, IL2RG, CHI3L1, FERMT3, CCL8, UCP2, BEX5, SLA, PDZRN4, IBSP, PTX3, SIGLEC1, PCDHB16, CCL5, EVI2A, ACSL1, MS4A7, CCR1, CTSL, F13A1, FGR, MSR1, BLNK, SFRP1, GZMK, ARL4C, OLR1, SLC16A6, FCGR2C, SASH3, TOX2, IQGAP2, CYTIP, OLFM4, THEMIS2, HS3ST2, MAN2B1, MNDA, MMP7, HP, SERPINA1, TNFRSF21, IRF8, COXFA4L3, AQP9, FABP5, CXCL3, MS4A14, STEAP1, CPXM1, LY86
